Paper: PMC11485256
Gene lists read by software from the paper's tables and supplementary files (Rummagene). Names were converted to human gene symbols, whatever the organism studied; row order is not kept.

Column: 41586_2024_7911_MOESM3_ESM.xlsx-Table_S10-Table_S10_Loci_used_to_genotype_amylase_gene_copy_numbers_AMY1_copy_number_was_summed_across_reference_copies
Genes (5): AMY1A, AMY1B, AMY1C, AMY2A, AMY2B
